Source: Rummagene, which extracts columns of genes from supplementary tables. Genes are given as human symbols even where the study used another organism, and not in the table's order.

Genes (12): AKR1C1, AKR1C2, CAT, CHAC1, CXCL10, EPHX1, GCLC, IRAK1BP1, NQO1, SLC7A11, TLR6, TNFSF10
Column: v1.xml-Table_3-Gene_Symbol

Genes (8): ADAMTS1, AOX1, CXCL5, IL24, IL33, IL7R, NR1D1, PTGS2
Column: v1.xml-Table_4-Gene_Symbol

Paper: PMC13610673
